Paper: PMC7164362
Source: Rummagene, which extracts columns of genes from supplementary tables. Genes are given as human symbols even where the study used another organism, and not in the table's order.

Column: 13567_2020_Article_779.nxml--Items
Caption: and associated molecules in the colonic tissues of the recipients are summarized in Table **3**  Effects of faecal microbial capsules on the expression of genes in the colon of pigletsCONTLR2TLR3TLR4TLR7TLR8TLR9NOD1NOD2NF-κBMyD88
Genes (8): TLR7, TLR4, NOD2, TLR2, NOD1, TLR9, TLR8, TLR3

Column: 13567_2020_779_MOESM3_ESM.docx-0-Gene
Caption: instructions. The gene-specific primers used in the present study are shown in Additional file **3**  Additional file 3. Real-time PCR primers and conditions
Genes (10): NOD1, TLR9, TLR2, NOS3, NOD2, TLR4, TLR3, TLR7, TLR8, TJP1
